Paper: PMC9668351
Source: Rummagene, which extracts columns of genes from supplementary tables. Genes are given as human symbols even where the study used another organism, and not in the table's order.

Column: enu-eN-NWR-0186-22-s10.xls-syngo_genes-gene
Genes (120): EIF6 ARHGEF2 SGIP1 NAPB PLXNA4 MAP2 PRKACA CTTN SYNGR3 CTSD NEFM KIF5C NRXN1 ATP2B1 RAB2A CTNNA2 STX12 SH3GLB2 CNN3 PLCB1 ARHGEF7 SPTBN1 PAK1 AGAP3 VAMP2 AMPH RTN4 PPP3CA ABI1 ERC1 SNX16 SYT1 RAB3A ATP6V1A YWHAH CNTN1 SYT7 PPP1R9A TRIM3 NSF NAPG ATP6V1H GAPDH NCS1 DBN1 SLC6A1 MYO5A NECAP1 DPYSL3 SLC6A11 SRCIN1 MAP1LC3A SNCB SNAP91 PPP1R9B CADPS ABI2 ADD2 PAK2 ADD1 SH3GL1 SNX1 GABBR1 SNAP25 NTRK2 CHD4 PRKAR2A STX1A DPYSL2 ATP6V1B2 RAC3 ATP6V1E1 HNRNPLL TPRG1L GRIA2 YWHAG CALB2 PICK1 DNM1 CYFIP2 PCBP1 CTBP2 ACTN1 RAB4A GDI1 CAMK2B LASP1 PPP3CB ATP6V1F ATP1A3 STXBP1 INA DNM3 CYTH2 ATP6V1C1 STX7 SNCA STX1B GIT1 YWHAZ ATP6V0A1 CAMK2A CLTC HRAS PRKAR2B YWHAE ATP8A1 SYNGR1 FXR1 PCBP2 SYP RAB4B DNAJC6 ATP6V0D1 NCAM1 PICALM DLG2 HK1 SPTAN1 SYN1

Column: enu-eN-NWR-0186-22-s10.xls-syngo_genes-gene_label
Genes (107): NAPB PICK1 NEFM SRCIN1 KIF5C AGAP3 DNM3 SYT7 CNTN1 PRKAR2B SNCA DLG2 ATP6V1H SYNGR3 ATP6V1E1 PPP3CB EIF6 MYO5A CYFIP2 AMPH GIT1 ATP6V1C1 SYP ATP1A3 CTNNA2 SLC6A1 SNAP91 GABBR1 SNCB CNN3 CYTH2 DPYSL2 GRIA2 STX1A ADD1 SNX1 SPTBN1 SGIP1 CHD4 NECAP1 SYN1 RAB3A TRIM3 ADD2 ERC1 ABI2 STXBP1 PICALM CALB2 RAB4B GDI1 CADPS SYNGR1 YWHAG DPYSL3 SNAP25 SYT1 SH3GLB2 CTTN PAK2 NCAM1 NCS1 NRXN1 ATP6V1F YWHAE STX7 ARHGEF7 RAC3 SH3GL1 SPTAN1 ATP6V1A PLXNA4 YWHAZ CTSD DNAJC6 CTBP2 FXR1 LASP1 ACTN1 DBN1 ATP2B1 ATP6V0D1 HK1 ARHGEF2 YWHAH ATP6V1B2 PCBP2 STX1B PLCB1 PCBP1 RTN4 STX12 HNRNPLL RAB4A ATP6V0A1 SNX16 PAK1 PRKAR2A NAPG SLC6A11 INA ATP8A1 MAP1LC3A NSF CLTC MAP2 PPP1R9B

Column: enu-eN-NWR-0186-22-s08.xls-Proteomics-Group_Genes
Genes (6): AGO1 MCM2 ABAT ANK2 ABI1 ABI2

Column: enu-eN-NWR-0186-22-s08.xls-Proteomics-Unnamed_3
Genes (6): APEX1 AKT2 MCM3 AMPH ANP32A ABI2

Column: enu-eN-NWR-0186-22-s08.xls-Proteomics-Unnamed_4
Genes (7): ACTN1 APEX1 AMPH CNOT10 ATP1A1 AP2A1 MCM4

Column: enu-eN-NWR-0186-22-s08.xls-Proteomics-Unnamed_5
Genes (6): CNOT10 DHFR ATP1A2 MCM5 APEX1 ADD1

Column: enu-eN-NWR-0186-22-s08.xls-Proteomics-Unnamed_6
Genes (8): DHX36 ATP1A3 ATP1A2 DDX46 CADPS ARHGEF2 ADD2 MCM6

Column: enu-eN-NWR-0186-22-s08.xls-Proteomics-Unnamed_7
Genes (8): ATP1B1 EGFR DHX15 MCM7 CADPS CALB2 ARHGEF2 ARHGEF7

Column: enu-eN-NWR-0186-22-s08.xls-Proteomics-Unnamed_8
Genes (6): CALB2 DHX36 ARHGEF7 CAMK2A EIF4A1 ATP2B1

Column: enu-eN-NWR-0186-22-s08.xls-Proteomics-Unnamed_9
Genes (6): CAMK2A DIS3 ATP6V0A1 ARPC1A CAMK2B EIF6

Column: enu-eN-NWR-0186-22-s08.xls-Proteomics-Unnamed_10
Genes (7): EXOSC8 ARRB1 FARSB CAMK2B CREB1 CAMK2G ATP6V0D1

Column: enu-eN-NWR-0186-22-s08.xls-Proteomics-Unnamed_11
Genes (7): CTBP2 FXR1 FRG1 CREB1 CAPG CD44 ATP6V1A

Column: enu-eN-NWR-0186-22-s08.xls-Proteomics-Unnamed_12
Genes (7): GAPDH FUS CNTN1 ATP6V1B2 CTBP2 DBN1 CD47

Column: enu-eN-NWR-0186-22-s08.xls-Proteomics-Unnamed_13
Genes (7): ATP6V1C1 CREB1 CTNNA1 HNRNPLL DBN1 DHX15 FXR1

Column: enu-eN-NWR-0186-22-s08.xls-Proteomics-Unnamed_14
Genes (7): ATP6V1E1 GTF2F2 DLG2 CRMP1 DHX15 CTNNA2 METTL16

Column: enu-eN-NWR-0186-22-s08.xls-Proteomics-Unnamed_15
Genes (7): CTNNA1 HNRNPLL CTTN DLG2 ATP6V1F DNAJC6 NCBP1

Column: enu-eN-NWR-0186-22-s08.xls-Proteomics-Unnamed_16
Genes (7): DNM1 PA2G4 DNAJC6 CYFIP2 ATP6V1H METTL16 CTNNA2

Column: enu-eN-NWR-0186-22-s08.xls-Proteomics-Unnamed_17
Genes (7): ATP8A1 DBN1 CTTN DNM1 DNM3 PFDN1 NCBP1

Column: enu-eN-NWR-0186-22-s08.xls-Proteomics-Unnamed_18
Genes (7): PTBP1 DPYSL3 DBN1 DNM3 EGFR CAB39 NSUN2

Column: enu-eN-NWR-0186-22-s08.xls-Proteomics-Unnamed_19
Genes (7): DCLK1 LCP1 PCBP1 GABBR1 DPYSL2 CACNA2D3 SHMT2

Column: enu-eN-NWR-0186-22-s08.xls-Proteomics-Unnamed_20
Genes (7): GIT1 TPR CLTC LIMA1 DHFR PCBP2 EGFR

Column: enu-eN-NWR-0186-22-s08.xls-Proteomics-Unnamed_21
Genes (7): GNAI1 VIM GABBR1 DHX36 DLG2 PRKACA MYO5A

Column: enu-eN-NWR-0186-22-s08.xls-Proteomics-Unnamed_22
Genes (6): GIT1 GPRIN1 NCAPG PSIP1 DPP6 DNM3

Column: enu-eN-NWR-0186-22-s08.xls-Proteomics-Unnamed_23
Genes (6): DPYSL2 GRIA2 GPRIN1 GNAI1 PTBP1 PAK1

Column: enu-eN-NWR-0186-22-s08.xls-Proteomics-Unnamed_24
Genes (6): GRIA2 RNH1 PAK2 HRAS GPRIN1 DPYSL3

Column: enu-eN-NWR-0186-22-s08.xls-Proteomics-Unnamed_25
Genes (6): GRIA2 RPRD1A LGMN DPYSL4 PICK1 NCS1

Column: enu-eN-NWR-0186-22-s08.xls-Proteomics-Unnamed_26
Genes (6): PPP1R9A DPYSL5 HRAS NRXN1 MAP1B SART3

Column: enu-eN-NWR-0186-22-s08.xls-Proteomics-Unnamed_27
Genes (6): PANX1 SCAF8 PPP1R9B EGFR MAPT LGMN

Column: enu-eN-NWR-0186-22-s08.xls-Proteomics-Unnamed_28
Genes (6): NAPB PRKACA MAP1B SSB RAC3 FNBP1L

Column: enu-eN-NWR-0186-22-s08.xls-Proteomics-Unnamed_29
Genes (6): SUPT5H SLC1A4 MAPT FXR1 NCDN RUFY3

Column: enu-eN-NWR-0186-22-s08.xls-Proteomics-Unnamed_30
Genes (6): THRAP3 GDI1 NAPB SLC6A1 SPTAN1 NCS1

Column: enu-eN-NWR-0186-22-s08.xls-Proteomics-Unnamed_31
Genes (6): GIT1 SPTBN1 SLC6A11 NRXN1 VIM NCDN

Column: enu-eN-NWR-0186-22-s08.xls-Proteomics-Unnamed_32
Genes (6): NTRK2 NCS1 GNAO1 XPO1 SNAP25 STMN1

Column: enu-eN-NWR-0186-22-s08.xls-Proteomics-Unnamed_33
Genes (5): STX1A NRXN1 PICALM GPRIN1 YWHAZ

Column: enu-eN-NWR-0186-22-s09.xls-Hoque_2019-Hoque_2019_unique
Genes (146): HSP90B1 PSMC3 SMARCC2 GLRX3 HNRNPH1 TARDBP NAP1L4 PSMC1 ELAVL3 SEC23A TUBAL3 ACTG2 CDH2 ATAT1 SRSF3 RPS27A CFL2 MYH10 PSME3 PGK2 RPS5 CDK5 LDHA RARS1 PPP3R1 GAP43 KPNB1 FSCN1 CYC1 AK1 PTN TUBA1A RPL13 CALB1 ERP44 PGRMC1 BSG PHB1 DCX PTRH2 PDIA6 ACTC1 CAMKV DDX5 SOD2 SDHA CPSF6 ACTA2 SYN2 PSMB6 LRRC59 RANBP1 TUBB4A MYL12B PGAM1 GPD2 BIN1 CCT8 DLD TUBA3D ACAT1 LRP1 DPY30 EIF3I PPIB GSK3B SH3GLB1 PSMA8 PSMA7 ELAVL4 RHOA HSPD1 HMGB3 NUTF2 HP1BP3 PDIA3 ACLY SPTBN1 PPP2CA HNRNPM RPL3 UBA52 CCT6A GOT2 PSMD2 RUVBL1 TUBB ATP5PD SV2A PSAP PHB2 GANAB ATP5PF EIF5A2 PTPA RPS19 TSN HNRNPF NACA NDUFA10 SLC3A2 UBE2N RPS25 ARL8B COXFA4 API5 TIPRL NT5DC3 RPL7A PREP AP1G1 CAP1 OLA1 DDX3X UBB CNPY2 HNRNPU VSNL1 VDAC2 NAPA DDX3Y ARF5 TUBB4B TPM1 CBR1 AP2M1 MAPRE2 MATR3 RHOB ALDOC ATP1B2 MDH2 CS ARF3 GNG2 UCHL3 TPM2 UBC COPS2 STMN2 MARCKSL1 ACTA1 PRMT1 ELAVL2 UQCRC1 CSNK2A1

Column: enu-eN-NWR-0186-22-s09.xls-Hoque_2019-Shared
Genes (35): SSB HADHA RUFY3 GNAO1 GNB1 MAPT EIF4A1 HK1 ATP1B1 CAMK2B SERPINH1 SRGAP2 RTN4 PRKAR2B SNCB PCBP2 APEX1 GNAI1 TUBB2A MAP2 GAPDH PHGDH BASP1 MAP4 DPYSL3 DCLK1 CXADR SNCA MAP1B YWHAH CTSB YWHAG STMN1 ATP1A2 SNAP91

Column: enu-eN-NWR-0186-22-s09.xls-Hoque_2019-Stxbp1_KO_unique
Genes (345): PIP4K2B IRGQ HEXB THY1 SRCIN1 GDI1 CTNNA1 XPO5 USP12 LASP1 MCM7 MSH2 UBE2O TMED5 UBE2K NSF NAA50 FERMT3 RPA1 UBA6 SNX16 AP1M1 CST3 PDCD4 CAB39 PHYHIPL MCM3 CYTH2 SH3GL1 ARHGEF7 PTBP1 REEP2 EPB41L2 GOT1 FRG1 AP2A1 CTBP2 ESD IQGAP1 NECAP1 DNMT1 AMPD2 GNAQ MAT2A CD44 SCPEP1 ROBO2 GNAZ DTYMK CNN3 DCTN3 PSIP1 KIF3A ACOT7 NT5DC2 FNBP1L RTN1 JPT1 ANP32E KIF23 NRXN1 GABARAPL2 EIF6 ABI2 SYNGR1 RPA3 ACTL6A DPYSL5 MAP1LC3B ATP6V1F FDPS ANAPC4 CALB2 DHRS1 AFAP1 EPB41L1 MSH6 RANBP2 KIFAP3 ASAH1 KIF1A DHX15 ATP1A3 VAT1L CADPS PCDHGC3 SYT1 RGS6 STX1B SMC3 ATP6V0A1 TRIM3 INPP1 ILKAP TTC23L NCAPG FAM177A1 SMAP1 VIM PPP1R9B CRMP1 OSTF1 PSAT1 GATAD2B NSUN2 NCAPD2 DNAJC9 SUPT5H SESTD1 AKT2 VTI1B ADK HMGB2 NCDN RTCB PLXNA1 INA PICALM RBP1 YKT6 NTM CNTN1 PREPL RAB4A CAMK2G DLG2 DNAJC6 RAC3 ACP1 MAPRE3 PICK1 NELFB DCTN4 CTNNA2 HAT1 SH3GLB2 PRKACA CEP57L1 NAPB VRK1 PCNA ARPC1A RCN1 SHMT2 HUWE1 TPP2 MCM2 WDR47 PDS5A AK3 PNMA8B CD200 METTL16 TUSC3 KIF2A YWHAZ PGM2L1 MAPK8IP3 UBFD1 TRIM2 XRCC5 CLIP3 MCM4 PRKAR2A VAMP2 MYO5A SPTAN1 DIS3 PA2G4 DNM3 HK2 GRIA2 SLC6A11 DNM1 UFL1 KRR1 AHCY ATP6V1E1 RAB4B AMPH AGAP3 FUBP3 HMOX1 ATP6V1A LGMN GTF2F2 PLCB1 DPP6 SNAP25 SAE1 PLXNA2 RTCA PMM2 RAB3A SLC1A4 ANP32A GMPS NAPG MBLAC2 GDAP1 TBPL1 DPYSL4 GDAP1L1 ADD2 MCM5 ZBTB18 MTCL3 LIMA1 SYNE2 FBXO22 PFDN1 GABBR1 MAT2B KLC1 DBN1 KLC2 NSDHL NCAM1 ADD1 NTRK2 RAB3D ACAT2 G3BP2 CHD4 DYNC1I2 PPP3CB PPP1R9A ATP2B1 ARHGEF2 CEP170 HSD17B8 NCS1 EXOSC8 PTGR3 CD47 SGIP1 CSE1L HADHB SMC4 TRIM46 SYN1 M6PR YWHAE BAZ1B TOP2A NPL HRAS NCBP1 TSLIG3B CREB1 NAA15 RAB9B CTTN GNA11 LCP1 XPO1 CAMK2A PPP3CA STRN4 DHX36 PAK2 DPYSL2 ACADS TRIM33 EMD PALM FXR1 PANX1 TRIM28 PCBP1 CTSD RAN MYBBP1A IRF2BPL EPDR1 SYP SYT7 DDX46 ECI1 ACADVL MAP1LC3A FUS PBX3 NCALD CACNA2D3 TPRG1L SRGAP1 ABI1 RCC2 NRDC CYFIP2 ACSL1 ACTN1 NEO1 ATP6V1B2 UBQLN4 ATP1A1 DCTN1 STXBP1 PCYT1A ALDH2 SYNGR3 GIT1 HMGB1 SART3 ANP32B HEXA STX12 CLIP2 SCAF8 DEK MYG1 CAPG ACADM STX7 FAM120A SLC6A1 CTSC NAGLU KIF5C ACADL PAK1 PFAS ARRB1 RAB2A WDR37 STX1A NEGR1 RNH1 DHFR UMPS LMAN2 DCTN2 HMGCS1 TRMT5 ATP6V1H ACOT1 DPP7 ERC1 GPRIN1 MCM6 TLE1 TPR FAM171A2 MLLT11

Column: enu-eN-NWR-0186-22-s09.xls-Arntzen_2012_Apoptosis-Arntzen_2012_Apoptosis_unique
Genes (93): CKB CAPZB KRT8 PAFAH1B3 ACTN4 YWHAQ CROCC ARHGEF6 ECH1 KHDRBS1 UBA1 CBX5 EIF3B MYC RALY STIP1 LDHA NME1 SNAP29 SEPTIN11 CIDEB GSTP1 IMMT MAD2L2 SERPINB1 GART H2AC16 FASN SUPT16H KPNB1 CLIC1 RAD50 IPO5 ILF2 CDC40 GANAB PPP1R17 TAGLN2 CA2 SFPQ GMFG TPT1 PLIN3 WDR1 TUBA1B PRDX3 MDH2 HNRNPL HMGA1 PDCD5 RBMX H2BC14 SERPINB4 CRABP1 CPOX CCT4 H2AC13 SRRM2 H2AC17 TRAP1 PAICS TUBB4B ANXA5 AHNAK ZYX EEF1D H2AC15 CCT6A PARD6A SRSF1 TANK ELMO2 TPM2 CALR PSMA1 TNFAIP3 APAF1 H2AC11 STYX TPM1 AKR1B1 RUVBL1 TMEM33 DARS1 STOML2 SKIC8 SRSF9 LSP1 TUBA4A PMPCA TBCA EIF4A3 ACTG1

Column: enu-eN-NWR-0186-22-s09.xls-Arntzen_2012_Apoptosis-Shared
Genes (5): YWHAH DPYSL2 PCBP1 AKT2 YWHAE

Column: enu-eN-NWR-0186-22-s09.xls-Arntzen_2012_Apoptosis-Stxbp1_KO_unique
Genes (375): MBLAC2 ADD2 CRMP1 LIMA1 NAPB KLC1 CYTH2 UBA6 ANAPC4 PBX3 TSLIG3B ABI2 GIT1 UMPS SRCIN1 GTF2F2 CADPS MSH6 DNMT1 SYNE2 NRDC EIF6 PCBP2 HEXA GNAZ M6PR METTL16 PIP4K2B SCPEP1 HSD17B8 TPR CAPG WDR47 AGAP3 ASAH1 RAB9B FERMT3 PA2G4 NRXN1 STX12 RAC3 PSAT1 EPDR1 SLC6A11 DPYSL4 SMC3 NCAPG DHFR CTBP2 HUWE1 PPP1R9A BAZ1B NPL MSH2 TUSC3 ATP6V0A1 NELFB PLXNA2 PRKAR2A ACP1 HMOX1 FAM120A ACADM MAT2A XRCC5 EPB41L1 ANP32E RTCA OSTF1 ATP1A1 NCAPD2 AMPH MAP1LC3B SESTD1 CREB1 ATP2B1 CNN3 SGIP1 EIF4A1 UBE2K ACOT1 SYNGR3 FDPS TRIM28 SAE1 MAP1LC3A FRG1 SH3GL1 ATP1B1 MAP1B CLIP2 SLC1A4 CLIP3 AP2A1 GNAQ ACADS ESD DIS3 ILKAP ADD1 CACNA2D3 ADK PREPL BASP1 NCBP1 EPB41L2 PTBP1 MYO5A VTI1B YWHAZ MTCL3 SLC6A1 THY1 APEX1 CD200 PALM KRR1 PAK2 DHX36 GDAP1L1 FAM177A1 NSF SNCB SSB MYG1 MCM6 AP1M1 RBP1 RTN1 PFAS IRF2BPL FBXO22 WDR37 STX1B CHD4 SNAP91 SYP PRKAR2B GDAP1 HEXB ANP32B RGS6 GABBR1 ATP6V1F STMN1 FXR1 CST3 CSE1L SYN1 CXADR SRGAP2 G3BP2 GABARAPL2 ACSL1 USP12 CTNNA1 SHMT2 ATP6V1H CAMK2G NSUN2 RAN DHX15 FAM171A2 ATP6V1B2 MCM3 DHRS1 SART3 PDCD4 PCNA TLE1 GMPS MAT2B CAMK2B DEK DBN1 SYT7 CNTN1 DNAJC9 RUFY3 ECI1 ACADVL TBPL1 GATAD2B GRIA2 CAB39 NEGR1 SRGAP1 CTTN GNAI1 NCDN XPO5 TOP2A SMAP1 INPP1 ARRB1 PCDHGC3 ACTN1 MYBBP1A GDI1 NCALD UBE2O PPP3CA CTNNA2 ALDH2 SNX16 TPRG1L NAGLU NECAP1 DTYMK FNBP1L HADHA UBFD1 SYNGR1 SNAP25 EXOSC8 SCAF8 GNAO1 HK1 KIF3A MCM4 PMM2 PPP1R9B NEO1 DNM3 RPA1 MAPK8IP3 MCM2 SYT1 ACTL6A ACADL RTN4 DCLK1 HADHB XPO1 NTM MCM5 PICK1 MAP2 DCTN3 KIF1A RAB2A GNA11 ATP6V1E1 INA ABI1 DCTN1 CEP170 RNH1 PANX1 DCTN2 STXBP1 VAT1L LASP1 GAPDH PLCB1 EMD HK2 VRK1 LGMN YWHAG PRKACA UFL1 DLG2 MCM7 ATP1A3 DPP6 TMED5 TTC23L YKT6 STRN4 RAB4B PDS5A DYNC1I2 PICALM GPRIN1 KIFAP3 ARHGEF2 GNB1 CTSC RTCB DNM1 TRIM3 PCYT1A RCN1 HMGB1 ACAT2 SNCA SERPINH1 NAPG RANBP2 PFDN1 RAB3D FUBP3 PPP3CB MAPT REEP2 ARPC1A CTSD ATP1A2 MAP4 VAMP2 UBQLN4 DPP7 ATP6V1A NTRK2 PGM2L1 PAK1 LMAN2 STX1A PHGDH MLLT11 PHYHIPL NCS1 ACOT7 HAT1 FUS HMGCS1 TRIM33 IRGQ RCC2 DDX46 AHCY CYFIP2 NT5DC2 SMC4 CTSB CALB2 RAB4A NAA50 TUBB2A KIF2A PNMA8B SH3GLB2 ERC1 TRMT5 NAA15 CD44 DPYSL5 DNAJC6 RPA3 KLC2 TRIM46 STX7 CAMK2A MAPRE3 SUPT5H ANP32A TRIM2 GOT1 DPYSL3 AFAP1 CEP57L1 RAB3A DCTN4 ROBO2 NSDHL KIF23 PSIP1 HRAS PTGR3 AK3 LCP1 CD47 ZBTB18 HMGB2 TPP2 AMPD2 IQGAP1 KIF5C SPTAN1 VIM NCAM1 ARHGEF7 PLXNA1 JPT1

Column: enu-eN-NWR-0186-22-s09.xls-Arntzen_2012_Cell_death-Arntzen_2012_Cell_death_unique
Genes (968): PMPCA PSMD14 ANXA9 GSPT1 PODXL WAPL HSP90AB1 ABCG2 SCFD1 VASP GGCT PPIB PPP2CA IMPDH2 CAPZA1 SATB1 DAZAP1 CELSR2 YWHAQ ACLY SRRT PSMC4 RAP2C TARDBP IDH2 NDUFA10 KPNA1 ALDH9A1 IDH3B CBFB PKM BTF3 LDHB TXNL1 SLC25A11 SKP1 SNX5 DNM2 LIN7C RPL24 ILF3 IGF2BP3 CFL2 PDIA4 CPSF1 OLA1 DNAJB1 PARD6A ATP1B3 PSMB3 CNN2 CRABP1 DARS1 NUCKS1 ACIN1 NIPSNAP1 AP1G1 NUMA1 ANXA4 UBTF GYG1 OSBPL8 NDUFS3 MYL12A UGDH PPFIA1 VDAC1 ATG7 EIF5A PHLDA3 NCOA7 ANXA6 STK26 TAOK1 ELMO2 SEC23IP SLC1A5 ST13 MYL6 ATG4B AMBRA1 ARHGDIA TBCA TKFC HNRNPK SERPINB6 S100A13 CAD ATIC PTGFRN CFL1 RAB35 ANXA2 MCMBP NUTF2 TPM3 TSN HNRNPDL BCAP31 PI4KB RPL5 KRT18 PPP1CA H1-2 TXNDC17 EPB41 PPP2R1A FMR1 HNRNPA3 GART UFC1 TOR1AIP1 MAP3K15 SFXN1 DDX17 ARF1 VCL TUBA1A RABGAP1L PDCD6IP G3BP1 ECHS1 MATR3 SLC44A2 RPL35 CSTF3 RAP2B SEC23B NCAPH SCRIB TPT1 ARF3 HSPD1 CBR1 EEA1 RPS7 ECH1 DSTN CDH1 CLIC1 UFM1 AKR1B1 ARF4 SYMPK PFDN6 XRN2 SEC22B TNPO1 UFD1 CAP1 BAG2 ARFGEF1 CDK13 PCMT1 SUPT16H TLN2 SDHA UBL3 RUBCN PSMB2 SAFB NUP155 MYO1B FKBP15 ARF6 PFKL DDX39A TAGLN2 MYO1D DHX9 WDR62 CDC42 PSMA4 EEF1B2 AP2B1 SF3B2 YLPM1 HCLS1 SRI PSMD7 ENO1 CCZ1B PLIN3 GNG10 PPP3R1 RBM4 RHOB ASPH SYNCRIP SFPQ ACTN4 PLPP2 PSMC1 EIF4G2 PARP1 TKT ACTR3 PFDN5 EIF5B BLVRB ACTA2 CCT2 ATP5F1C TNPO2 RABGAP1 PAIP1 HNRNPF HPCAL1 CENPF PSMA1 GGH GLB1 NVL PSMA6 UBR4 CTPS2 ALCAM ALYREF ELAVL1 PGAM1 NPTN ZC3HAV1 SEC16A XRCC6 GRB2 EIF2S1 G6PD HSPH1 COPA GANAB ERP44 PSMD6 AARS1 PRKCD CMPK1 DPP3 LAMTOR2 GSR QPRT CLDN7 RPLP2 BCAM RPS19 RBM14 TUBA1C ERLIN2 RPS23 C12orf57 EIF4H HNRNPUL2 PABPC1 RBM39 KPNB1 PSMD8 PSMD5 SRSF2 CD59 VPS35 HSP90AA1 PSMD13 PSMA7 HINT3 MDH2 ITGAV SRSF1 WDR1 UGP2 TALDO1 PPP1R17 GFPT1 PGK1 ZNF24 STOML2 MAGED2 TXNRD1 UBE4A FBP1 VIRMA FNBP4 STIP1 NASP NANS SIGMAR1 NBR1 STRAP TUBB KEAP1 RPS16 HIBADH PRPF19 HSP90B1 CTSA RPL12 PRKAR1A TOP1 ETFA SNX12 SEC24B RPRD2 ZC3H4 ATG101 RUVBL1 DNAJC8 CCT5 HTRA2 MSN TUBB4B NUP93 ERP29 PCYOX1 KPNA4 RBM26 SND1 DNM1L LRPPRC TPM1 PRPF40A PHB1 CORO1B TOM1 YARS1 BID MON1B RPN2 RAP1B PEBP1 GNB2 STRN ATG16L1 PSMD2 SNU13 PABPC3 CSNK2B AKR7A2 ARFIP2 NOP2 RAC2 U2SURP TAF15 HNRNPA1 PSMD3 NPM1 CPT1A GCA DES ADSS2 CIDEB TAX1BP1 FUCA2 MACF1 GLUD1 PSMD11 RIDA RPL13 DIABLO CTPS1 CA2 CAND1 EIF1 PRKAA1 CDC5L MYH9 ARPC5L NAP1L1 PRKAG1 SRP72 SLC16A1 LGALS1 MAP2K2 ANXA1 NUP50 RBBP7 ENPP1 ATP5PO PSME3 PDHA1 DIP2B VTA1 LRBA GTF2I DDX1 UPF1 MYH2 HNRNPH2 DCAF1 FARSB GSTO1 GMFB RPS8 PSMC3 UNC45A UQCRC1 AHCYL1 RASSF1 IDH1 TNFAIP3 RCC1 LRATD2 OXCT1 FAM50A SEC13 PRDX1 BDH1 CCT7 PSME2 TPM4 ANXA7 HSPB1 EIF4B PRDX3 PSMA2 DBI H2AC18 PDCD5 EPRS1 CCT4 SRRM2 COTL1 STX8 IARS1 GBA1 ARCN1 FKBP4 CRABP2 IPO5 SEC31A OAT RAB27B ATG3 ME1 EHD1 ATP11C BAG6 GOLGB1 CS RB1CC1 CPOX NRBF2 RPL14 ARL1 EEF1E1 PPA1 FOXK1 ARHGAP1 MYOF B2M IPO4 SNX2 MAP1LC3B2 TPI1 IST1 SELENBP1 RPS3 NT5E NME1 CASP3 RPS9 SQSTM1 KRAS PLEC RBBP4 ACTB RBMX CRKL HNRNPAB GNAS MIF RHOG LGALS3 CIRBP PDLIM1 TRAPPC4 FXR2 P4HB DDB1 ADAR FUBP1 BCAS2 S100A10 ANXA5 EIF3I MTOR LARP4 ERO1A SAP18 PRDX6 RARS1 NUDC NMT1 CPNE3 COPS8 RPS12 HNRNPU SNAP23 HTATSF1 HNRNPA0 LAMTOR5 RPL31 PSMC6 MYO5C CCT6A CBX1 RANBP1 MAPRE1 ITGA2 COPS4 NUDT5 GLO1 ARHGEF6 TRAPPC2L CHMP6 EIF3G RPL10A EIF4G3 FLNA STX6 MVB12A GOT2 HNRNPD S100A14 LAP3 DDX3X GSTP1 COPB2 EIF2B2 DDX42 CCAR2 LDHA AKR1A1 COX5B PRPF6 PCM1 RAD50 TMPO FLNB VARS1 PRKDC SLC3A2 RPS2 CDC37 GSTM3 RPS18 PAFAH1B2 AP3D1 EIF4G1 CTNND1 HSPA9 ANXA3 INF2 PPP1R12A HSD17B4 UBE2L3 SRM LMNA H4C1 NRAS USP10 MEAK7 PGM1 ATP6V1G1 GOLGA3 FBL SMARCE1 PGD ABHD10 FANCI CALM1 PSMA3 AHNAK RAD21 TWF1 ROCK2 SNRNP70 MAD2L2 SRPRB GRPEL1 EIF2S3 CLU ZYX POLR2I EIF5 PDCD6 RGS13 DFFA SERBP1 PRPSAP2 NCAM2 RAB3GAP2 MYL12B EIF3J PSMB1 YBX3 HNRNPH1 STYX NUCLEOLIN EEF1G JUP LSM3 H1-4 LNPEP TBC1D2B SYNGR2 PSMC5 PDAP1 KARS1 SRSF9 MYH10 RAB10 CCAR1 PTPRJ PDIA3 U2AF2 EPCAM MAN2B1 VDAC2 ARG1 LAMP1 TSFM NPEPPS ARFGAP1 NQO1 UBA52 HSPA5 CCDC47 DUT MYO1C GNL1 RPS28 PSME1 CTNNB1 SOD2 IDE LSP1 FYB1 LRRC47 SLC7A5 CACYBP LAMP2 CDC40 PAFAH1B3 HTATIP2 GNAI3 AGL ARHGDIB EIF4A3 GTF2B RPS27A RPSA RACK1 PRDX5 VPS33A SAR1A MAP2K1 TPD52L2 ATG5 EIF2D USO1 EIF3F RAC1 SUPT6H TRAP1 SET GMFG DDX3Y MTA1 COPG1 SPTBN1 EDC4 UBA1 ECPAS GDI2 CSRP1 PPIA CMC1 NAA10 VCP TXN CAT CAPRIN1 SNX3 SERPINB1 ILF2 BANF1 PFN2 KHSRP PPIE DDT AKAP8L NONO PSMA5 TXNDC12 ADI1 DDX5 PRMT1 PIN1 GAA SPR CBX3 LARS1 HMGA1 DDX39B FTH1 PTGES3 GMPR2 GAPVD1 RBX1 ZNRF2 DDX20 MTPN STXBP3 HSPA8 DNAJC7 ASNS GPKOW MON2 MARCKSL1 PPM1G ARF5 USP14 RRAS UBE2V1 CSTB EIF3B PFKP CLIC4 NAPA IQGAP2 PAICS CROCC RPL30 KHDRBS1 RIF1 PYGB SSRP1 GEMIN5 TUBA4A SYPL1 NUDT21 PDIA6 RAB21 GNPNAT1 ATP6V1C1 RPS21 PHB2 UBE2N ALDH7A1 NEDD8 SKIC8 C1QBP GLRX3 TELO2 CD276 ATP5PD AK2 GIPC1 NEK9 SRSF7 APRT NET1 ALDOA SLC44A1 TARS1 CDK5 EIF3A PRDX2 PSPC1 ISOC1 CYRIB WDR77 RPA2 CNNM4 CD99 LMNB2 PRMT5 RPS11 RNPEP WASHC4 ELOB PLCG1 PRDX4 HNRNPC HINT1 FASN TAX1BP3 GCN1 USP42 GPI HSPA4 RHEB CLINT1 PYCR3 GBF1 KRT19 TUFM SNAP29 DNPEP HNRNPUL1 PARK7 FLCN RUVBL2 COMT DNAJC13 NAMPT XPOT TUBA3C RPL18A MDH1 HNRNPL RPL13A GNPDA1 RALY TMEM33 SNRPA1 HNRNPM ELOC CLTA NPLOC4 SAFB2 TBL1XR1 SCARB2 PTPN23 IDH3A PABPC4 SLC12A2 CYCS SF3A1 ARPC2 RPLP0 ERH UQCRQ RFC4 SH3BGRL PTMA NARS1 DKC1 CALR EEF1A1 CCT8 CCPG1 UBAP2L SF1 RPS3A IMMT CAPNS1 DSP COMMD6 PTPRK SPAG9 RPS4Y2 GNS EEF2 BUB3 SRP14 RAB1A RPL11 EIF3E COPZ1 MYC EEF1D TRPM4 RAD23B RPL35A YTHDF1 SMC1A PSMC2 TCP1 PFN1 MCTS1 FAU USP7 PRKCSH HACL2 H2BC21 ACTG1 ATXN2L LMNB1 ALDH4A1 CPSF6 ASS1 SMARCA5 DDOST PSMB6 H2AZ2 PSMB4 ATP5F1A CLASP1 HPRT1 CCT3 RAB7A H2AX IPO7 SERPINB4 YWHAB THOP1 USP5 LARP1 GSN STK4 CAPZA2 COPB1 TRMT112 NME1-NME2 RPL18 APAF1 RCN2 CBX5 PSAP HBA1 TANK CAPN1 SLC25A5 S100A16 FNBP1 PHPT1 ATP5F1B HNRNPR PSMB7 RPL3 EIF4E2 PDXDC1 UBE2I CANX NUP62 S100A11 ABCC1 PLD3 SOD1 CLTC PSMD9 DYNLL1 WARS1 TRAPPC8 HSD17B10 DYNLRB1 LRRFIP1 CPSF7 ESYT2 SFN DSG2 RPS4X RFC2 PNP PPP6R1 UTRN NACA ARL3 EPS15 RNF213 PSMB5 RALA PEF1 UQCRC2 HNRNPA2B1 TPM2 NUP210 LTA4H ANXA11 RB1 EXOC7 MTHFD1 RPS29 TJP2 RAB11B AP2A2 CLPP CUL3 CUL4B CAPZB

Column: enu-eN-NWR-0186-22-s09.xls-Arntzen_2012_Cell_death-Shared
Genes (115): HADHA PFDN1 RPA1 ACOT7 LCP1 LASP1 HK1 GAPDH MYO5A RNH1 MAP1B NAA50 PCNA NAA15 SLC1A4 GNB1 DHX15 ATP6V1A NAPG ATP6V1B2 ACP1 PCBP2 STMN1 VIM SYNE2 HEXB RAN IRGQ PRKACA CTTN PCBP1 ESD GDI1 VTI1B PA2G4 ACTL6A SAE1 APEX1 ANP32A RPA3 ADK GMPS PHGDH HMGB1 ALDH2 CHD4 GABARAPL2 EIF4A1 ACTN1 DPYSL2 RANBP2 MCM2 CTNNA1 YWHAH AP1M1 PPP3CA MCM4 NSUN2 TRIM28 HRAS STX12 PTBP1 AHCY YWHAE MCM3 DDX46 CD47 ACADVL TRIM33 AP2A1 CTSB RTN4 SMC4 NSF FUS YWHAG SPTAN1 STX7 HMGCS1 XRCC5 CSE1L FERMT3 AKT2 NAGLU PAK2 IRF2BPL MAP4 PFAS IQGAP1 GOT1 RAB3D FUBP3 LIMA1 RCC2 GNAQ HADHB EIF6 NCAPD2 SMC3 MCM6 EPB41L2 UBE2O YWHAZ CAB39 MCM7 PICALM XPO1 ASAH1 BASP1 CTSD CAPG ATP1A1 MCM5 ANP32B HUWE1

Column: enu-eN-NWR-0186-22-s09.xls-Arntzen_2012_Cell_death-Stxbp1_KO_unique
Genes (265): ARHGEF2 RTN1 PPP1R9B DHRS1 WDR37 MSH6 SNX16 SGIP1 ATP1B1 TRIM3 ATP6V1H AMPH VAMP2 FXR1 PALM SART3 SYT7 TPP2 USP12 G3BP2 MLLT11 HMOX1 CTBP2 FRG1 SYNGR3 TRIM46 DNAJC6 CLIP2 MAP1LC3A KIF2A PTGR3 TUSC3 TPRG1L DPP6 SNCB CLIP3 SNAP91 GNA11 PPP3CB PRKAR2A GNAI1 DCLK1 DPYSL5 ACSL1 INPP1 KIF3A RAB4B PPP1R9A SERPINH1 SYT1 AK3 HSD17B8 SMAP1 PLCB1 DCTN4 KRR1 GNAZ CAMK2G NCBP1 AFAP1 NT5DC2 CD200 MBLAC2 SESTD1 CRMP1 NSDHL TUBB2A ARRB1 EXOSC8 ADD1 SNCA NRXN1 AMPD2 CYFIP2 KIFAP3 CNN3 TPR FAM120A DHX36 DCTN1 ACOT1 ABI2 CEP170 SUPT5H GTF2F2 RAB3A RAB9B DNM3 PICK1 KLC2 VRK1 SYNGR1 CD44 CREB1 STX1A PGM2L1 UBFD1 GABBR1 DPP7 CALB2 ACADL CNTN1 SCPEP1 METTL16 PDS5A MYG1 SCAF8 DIS3 AGAP3 SYN1 NELFB CAMK2B TTC23L GNAO1 CST3 ECI1 ACADM PIP4K2B GATAD2B PSIP1 CYTH2 MAT2B DNAJC9 ATP1A2 HEXA PCYT1A DNMT1 KIF1A NCAM1 YKT6 RTCA ATP6V1F NCALD PAK1 CTSC SLC6A11 JPT1 PLXNA2 PANX1 HMGB2 ANAPC4 SLC6A1 UFL1 RCN1 UMPS VAT1L DCTN3 NCAPG RAC3 PBX3 PCDHGC3 ATP6V1E1 SH3GLB2 PDCD4 DPYSL3 DCTN2 SRGAP2 TSLIG3B NCDN NCS1 NEO1 THY1 ACAT2 SSB GPRIN1 ROBO2 MAT2A STRN4 DLG2 RTCB MTCL3 DNM1 ARHGEF7 HAT1 NPL UBQLN4 PNMA8B RBP1 DHFR LMAN2 LGMN UBE2K UBA6 WDR47 DEK SRCIN1 BAZ1B TOP2A FDPS TMED5 CAMK2A FBXO22 FAM171A2 NTM CEP57L1 KLC1 DPYSL4 REEP2 SYP RUFY3 KIF23 ADD2 MSH2 SNAP25 ABI1 PRKAR2B CADPS PMM2 EPDR1 DBN1 ZBTB18 TRMT5 NECAP1 EPB41L1 ILKAP MAP2 RAB4A CXADR KIF5C MYBBP1A GDAP1 DTYMK M6PR INA MAPT GRIA2 PSAT1 MAPRE3 FNBP1L EMD PLXNA1 TBPL1 NRDC HK2 PREPL ATP1A3 NAPB CTNNA2 TRIM2 NEGR1 FAM177A1 GIT1 SHMT2 STX1B ANP32E GDAP1L1 SH3GL1 ACADS DYNC1I2 ATP2B1 RGS6 ERC1 STXBP1 XPO5 TLE1 NTRK2 RAB2A ATP6V0A1 MAP1LC3B MAPK8IP3 ARPC1A CACNA2D3 SRGAP1 PHYHIPL OSTF1

Column: enu-eN-NWR-0186-22-s09.xls-Schanzenbacher_2018-Schanzenbacher_2018_TTX_unique
Genes (92): THOC5 TAMM41 DYNLT1 SEMA6D CSNK1E ARHGEF11 PPM1H SLC12A5 IGF2R ULK1 FSD1 HDAC4 CACNB4 NUDT5 GNPDA1 SRPK1 PTPRN2 MMS19 NDST1 RAPGEF2 CADM3 COASY SUPT16H MAP4K4 ASNS SMPD2 LRRC8C DMTN ABR CORO7 CRIPT ZER1 KIF11 SMAD1 PLOD1 CTBS HBEGF PSME2 RRP1 TRAPPC8 NLGN2 HSD11B1 NOCT ITPR1 BIRC6 U2SURP LEMD2 CLASP1 KIF21B NECAP2 CNOT11 MAP4K3 HPCAL1 DNAJC2 MPI ADAP1 EXOC5 SLC30A5 GIGYF2 AP3M2 GRIK2 PHYHIP GDPD1 ELFN2 LAMB2 MADD UBXN4 BAG3 ATN1 R3HDM1 KIF5A FGFR2 CASKIN1 LRIG1 DDX41 APPL2 PJA1 PPIE SCAI UFC1 SYNRG LRRC8A PRKAR1B ZFYVE1 LYN UBAP2 STK24 SLC39A14 KIRREL3 SCG5 DOCK3 ADARB1

Column: enu-eN-NWR-0186-22-s09.xls-Schanzenbacher_2018-Schanzenbacher_2018_BIC_unique
Genes (83): EVL SLK MAPK3 KIAA1217 USP4 FMNL2 MTMR1 PRPS2 OGT NOP2 DHX38 VANGL1 FLRT3 DIP2C TNR MT-ND5 ESYT1 NPDC1 FYN NTRK3 FOS CBARP NT5C2 ARHGAP12 SECISBP2L SUGP2 PPP1R8 POGZ RALB WDR36 PPIH MDGA2 CCDC51 CHD1 TBCEL EPN2 MACF1 ATG7 AXL RAVER1 CLCN4 GFUS UXT DAAM1 NOL9 PRUNE2 RPTOR CRH GRIA3 SPTBN4 ESRRA KIF3C NIPA1 PXN DNAJC11 AMOT NEDD4L HID1 PTPN9 ARHGAP26 HMGB3 BRD1 CNOT10 GAS6 SLC25A17 ARHGAP21 ATAD2B WDR46 RPL7L1 NFKB1 SNAP29 GRID1 PARVB GRIPAP1 SYT6 TAF9 COMMD3 SMARCC2 LSS UCHL5 RB1CC1 PTPRG PPP1R21

Column: enu-eN-NWR-0186-22-s09.xls-Schanzenbacher_2018-Shared_TTX-Stxbp1
Genes (9): RNH1 GNA11 TMED5 AGAP3 PCDHGC3 SH3GLB2 KIFAP3 WDR47 TRIM3

Column: enu-eN-NWR-0186-22-s09.xls-Schanzenbacher_2018-Stxbp1_KO_unique
Genes (311): MCM7 SGIP1 MAPT THY1 MAP2 TUBB2A UMPS PCBP2 FAM177A1 NCAPD2 SNAP25 CAPG CD47 WDR37 MTCL3 CEP170 EIF4A1 HSD17B8 NTRK2 EPDR1 GDAP1L1 NAA50 GMPS TSLIG3B TRIM46 TUSC3 AMPD2 ATP6V1B2 HADHA VAMP2 TLE1 CTSB DCTN1 HEXB GDI1 ACTN1 MSH6 AMPH JPT1 ROBO2 DEK EMD SAE1 NCBP1 CTBP2 ALDH2 KIF1A PA2G4 ATP1A2 HK1 CLIP3 TRIM28 CTNNA1 CTNNA2 BAZ1B CEP57L1 CALB2 HMOX1 GTF2F2 PRKAR2B ARHGEF7 RTCB SSB PMM2 RTCA NSUN2 GNAQ MBLAC2 SPTAN1 ACOT1 DCTN2 SART3 STXBP1 HMGCS1 TBPL1 INPP1 ATP6V0A1 AHCY MCM3 CAB39 CST3 PAK1 MYO5A RAB3D PPP1R9B PCBP1 IQGAP1 PIP4K2B GNB1 PPP1R9A USP12 ACADL SERPINH1 ZBTB18 ARRB1 IRGQ SLC1A4 PSAT1 PFAS ADD1 LIMA1 DPYSL5 PHGDH CXADR PDCD4 SLC6A11 STRN4 ACTL6A DCTN3 RAB3A SNCA ACSL1 DHX15 HADHB PANX1 NEGR1 MAPRE3 PLXNA2 FUS SYN1 RTN1 NELFB VAT1L SRGAP1 YWHAH DPP7 GABBR1 YWHAZ YKT6 NAPG TPR MCM6 ARHGEF2 DNM1 ARPC1A XPO1 STX1A DNAJC9 HK2 FAM120A HAT1 PREPL RGS6 OSTF1 PDS5A KLC2 KIF3A PLCB1 ACP1 METTL16 ACAT2 DLG2 ANAPC4 EIF6 ACOT7 ANP32E EPB41L1 SRGAP2 DNAJC6 MAP4 CREB1 ADK RCN1 PGM2L1 PPP3CA PFDN1 CAMK2A ILKAP PSIP1 PNMA8B PRKACA GATAD2B DCLK1 PPP3CB GDAP1 NAGLU XRCC5 DHRS1 KIF2A YWHAG DNMT1 MSH2 MCM4 CD44 MAP1LC3B LGMN SLC6A1 FRG1 MCM2 ATP6V1H UBA6 INA RAB9B ATP6V1A PLXNA1 CRMP1 BASP1 FERMT3 CADPS DTYMK FUBP3 TOP2A TRIM2 CNTN1 DCTN4 AK3 SYNGR3 MAPK8IP3 GPRIN1 SMC3 AP1M1 ANP32A CD200 KRR1 GAPDH HUWE1 FNBP1L ATP1A1 RCC2 NT5DC2 G3BP2 CAMK2B ACADM NECAP1 HRAS SYT7 ABI1 SUPT5H NCAM1 MAT2B ESD GNAO1 NSF NTM UBQLN4 TTC23L PCNA STX7 RAB2A CHD4 RPA1 GIT1 MYG1 MAP1LC3A CTSD TPP2 MLLT11 PALM LMAN2 DPYSL4 NRXN1 EPB41L2 NEO1 CYTH2 AFAP1 TRIM33 GOT1 PCYT1A CLIP2 DPYSL2 FBXO22 NCS1 NAPB ATP1B1 YWHAE STX1B SYT1 RTN4 UBE2O VTI1B DHFR RPA3 SMC4 MCM5 CNN3 RUFY3 MAP1B PICALM SCAF8 RAB4A SCPEP1 NCALD DNM3 PHYHIPL ATP1A3 SNX16 RAC3 GNAI1 KLC1 STX12 PRKAR2A ABI2 APEX1 TPRG1L UBE2K SRCIN1 UFL1 NCDN GNAZ UBFD1 ASAH1 LCP1 ACADVL DDX46 AKT2 CSE1L SYNE2 VIM ATP6V1F AP2A1 DBN1

Column: enu-eN-NWR-0186-22-s09.xls-Frese_2018-Frese_2018_Development_unique
Genes (589): ANK2 RTN4RL2 TOMM34 GAS7 MAGEE1 MTSS2 TTL LANCL2 SLC25A4 SDC3 MGST3 RHEB ACSL6 CDC50A LMBRD2 L2HGDH PCLO CERS1 VPS11 RTN4R RAB15 ASAH1 SLIT2 PLCL2 HPCAL1 SLC25A1 CNTFR ITPR2 NPTN SMPD1 MTCH1 KIT ALG11 ATP2B2 RGS7 SPNS1 CACNG8 NCEH1 VPS35 MAP2K1 OPA3 ANKIB1 OXSM RASGRP2 OLFM1 SIPA1L1 AP2S1 ARFIP2 MRPL9 PRCP CAMKV KRAS RRAS2 MTCH2 SIRPA PPM1H ATP6AP1 PTPRD SULT4A1 OXA1L MTDH GNA13 HS2ST1 FARP1 SNX3 ACP2 DNAL1 GPM6B RTN3 SLC25A13 SCAMP1 CTSD TMOD2 TOM1 TPM1 CACNA2D1 ATP6V1C1 NDUFA6 NDUFA9 MB21D2 CNR1 CC2D1A CRELD1 TUB MACROD1 CSNK1G1 PACSIN1 PGAP1 TAOK2 TMEM163 GAD1 ITSN1 TTC19 CLIP3 SHISA4 ATP2B3 MGRN1 AP2M1 CLCN3 SUCLA2 FGFR1 FAM91A1 CHMP2B ABAT SLITRK1 MPP3 SCARB2 TMCO1 EPN2 PNPLA8 SFRP1 LIN7C SAMM50 GPD1L XKR4 DNAJC11 PLBD2 CHKA CS DHTKD1 SLC25A3 RAB12 TBC1D10B SNX4 AGPAT4 LRP1 GP1BB HADHB SLC27A3 LY6H SHROOM2 RAP1A CORO1A EML2 DNAJC5 AUH TMX2 LYSMD1 PDHX IDH3B DERL1 ATPAF2 GABRB3 GNB2 NAV3 CANX ATP5PB WDFY1 MTHFD1L DAAM1 CLK2 PURG TMED7 PTPRG CSMD2 LGALSL ATCAY SPATS2L VPS41 PRXL2B RDH11 TMEM87A DAP3 SDK2 ABHD12 SCAMP5 SETD5 ENO2 SV2B SRC PTN KSR1 PLD3 TSPAN7 LRRC4B ITM2B SLC39A10 ERI3 L1CAM ADAP1 MARK4 PRMT8 SPIRE1 KCND3 ALDH1L1 HEBP1 FYN AK4 RAP1B VLDLR SLC12A5 DDHD2 TMEM130 MRPS25 EPN1 APOE ABHD5 VPS39 MICU1 ROGDI RHOA AGTPBP1 GPR107 PKIA NDUFC2-KCTD14 PI4KA PDXP LRRC8B PGBD5 ATP5PO PGS1 PDE10A PCDH1 ABHD4 NARS1 PRKCB REEP5 MARK2 SHANK2 SMPD3 NRP2 GDA HAGH RAB21 RAB10 PACS1 SNX27 CISD1 MEST MECR GNA12 CEND1 MADD TTYH3 SLC25A31 LRCH1 ENTPD6 CDC42 GCLM MOSPD2 SIRPB1 GRK6 DPP10 SYNGAP1 CDH13 DMWD ATP5F1A SRR CAPN5 COX7A2L GSTK1 CYB5R1 SCCPDH VPS29 OPCML PPFIA3 SPOCK2 CLSTN1 RALA PITPNA ITFG1 GSK3A APLP2 SRGAP3 ANKRD46 MFGE8 MRPL11 ALCAM LGI1 MAP1A PGAM5 TTC9 QDPR PCDH19 DOCK3 CLSTN3 FAHD1 TAOK1 SLC9A6 FBXL16 MRPL33 RUNDC3B ATP6V1G2 PDXK COQ6 VPS52 HECW2 AP3B2 DNAJB4 PRXL2A MVK ATAD1 PCDHA11 FBXO6 CDS2 SSR3 GPC4 MRPL49 ARL10 MRPL48 FAT1 SCAMP4 GNB4 ATP6V0D1 ALG9 NRAS PTPRE SLC27A1 KCTD16 OPA1 PPP3R1 PCDHGA12 MRPL17 RAB3B CTSF FAM169A CPNE8 ALG2 BRSK1 P4HTM PHYHIP DHCR7 ATP5F1C CLSTN2 MPC2 MRPS30 TMEFF1 EHD1 DLST GAD2 PHB2 MT-ATP8 PIP4K2A RCAN1 TENM2 CACNB1 AAK1 SLC25A22 CNRIP1 LRFN4 AP3D1 NTRK3 CMAS THEM4 NRP1 ENPP5 TSPAN18 TANC2 GAP43 TAF4B RRAGA ATP9B TES SH3GL2 AGK FAAH SNRK RAB5B CADM3 SHOC2 SIRPG TARS3 PSAP SLC22A17 PI4K2A TMED7-TICAM2 DNAJA3 CADM2 ABR SH3GL3 RAPGEF2 ACSL3 VDAC3 NCAM2 AP3M2 NECAB2 SHANK1 ETHE1 ARFGEF1 CPE CRYM ARFGEF2 RAP2A CHGB DYM SYNJ1 SLC23A2 ROBO1 GNB5 CTNND2 SLC4A7 NCOA7 NT5DC3 MDH1 DHRS7B AGRN MT-ND5 SLC43A2 NRBP2 MMGT1 NDUFAF4 HIP1R PPM1E FAR1 CSNK2A2 ANO10 NELL2 BACE1 SV2A CST3 PTPRS RAB22A MFF SH3GLB1 MPP2 SNX10 SYNJ2BP OXCT1 RAC1 TMEM132A TAPT1 PTGES2 RHOB RAB5C STXBP5 DNM1L ENDOD1 SLC12A2 SLC25A46 SLC8A1 HOMER1 SEC14L1 VPS13A RAB33B UBASH3B GABRA2 SPTBN1 ABCB6 IGLON5 SDHC CTH WDR13 RAB31 RAB23 RAB6A CD81 PCDHA4 CRTAC1 MAP2K4 CMIP OSBPL2 BDH1 GOPC SCD PMM1 GLRX APC NDUFAF1 PRKACB WDR1 ACOT9 AK1 CYB5R3 DYNC1I1 SLIT3 DHODH ACADSB PTPRF DLGAP1 RAB35 CLPTM1 LHPP SOD2 CNNM2 GLS ITPR1 GOT2 SLC25A11 FXYD6 MRPS23 PIP5K1C COX15 TOMM70 ATP2C1 EGFR DIP2C UNC13A DAG1 PCDHGA2 VDAC1 SCAI NDUFA12 MT3 ARHGAP23 SLC32A1 PTPRA NME1 MRPS10 GMDS AFG3L2 DBT ARF3 PCDH17 ACTR1B EFNB3 ERMP1 MRPS17 MRPL28 EMB NIPSNAP1 BCAP31 PDHB UGP2 ATL2 ANKRD13D NF1 DIRAS2 SDCBP GNAS GDF1 SPTBN4 APLP1 PCDH9 CELSR2 LAMP1 C2CD2L ARL8A CLTB SLC44A2 ATP13A1 SLC3A2 SEC11C EXOG SGSM3 WDR7 AGFG2 SNX30 WDFY3 IDH3G RAB14 AKAP12 GNS GDE1 PCYT2 TPD52 PPT1 D2HGDH ITM2C LMBRD1 RASA3 PRKAR1B PRKCE SHC3 SLC1A2 AHCYL2 MRAS CPD MAP6 LARS2 YES1 CASK RAB3C CLVS2 INPP4A ACOT8 LETM1 SCG3 SLC27A4 OSBPL6 TMEM160 SBF1 GFAP SYT5 VSNL1 TMED9 WASF1 ICA1 CTSB MRPS34 ABCD3 GRIP1 RAB3GAP2 MRPS16 RAB6B AP2B1 CALB1 CSPG4 NRCAM FGF12

Column: enu-eN-NWR-0186-22-s09.xls-Frese_2018-Shared
Genes (107): SLC1A4 NTM GIT1 ARRB1 CAMK2B VAMP2 CYFIP2 CALB2 NCAM1 STX1B ATP6V1H ATP1B1 DPYSL4 NECAP1 SNAP91 MAPRE3 SLC6A1 ABI2 GNB1 YWHAH EPB41L1 GDAP1 INPP1 SGIP1 NCDN ATP1A1 CTNNA2 NEO1 PIP4K2B ACSL1 SYNGR3 SYP SYT1 PHYHIPL DNM1 NEGR1 ATP6V0A1 CNTN1 ATP6V1F TRIM3 PICK1 PPP3CA PPP3CB ATP6V1A GNAO1 PLCB1 DPP6 RAB9B NCS1 CD47 YKT6 RAB2A NTRK2 RAB4B TUSC3 ARPC1A STXBP1 TUBB2A STX1A SH3GLB2 MYO5A ATP2B1 GNA11 RTN1 DNAJC6 NAPB PRKACA CACNA2D3 SYN1 NRXN1 CXADR HK1 CD200 GABBR1 GPRIN1 FAM171A2 ACOT7 GNAZ SNCA SYNGR1 BASP1 RAB3A MAP4 SLC6A11 GOT1 CRMP1 NSDHL SNX16 AMPH PGM2L1 CAMK2G NSF KIF2A CAMK2A NCALD ABI1 DLG2 PRKAR2B RAB4A MBLAC2 SNCB NAPG SNAP25 GNAI1 AP2A1 ATP6V1B2 ATP1A3

Column: enu-eN-NWR-0186-22-s09.xls-Frese_2018-Stxbp1_KO_unique
Genes (113): CLIP2 DCTN4 YWHAG KIF5C UBE2K G3BP2 DPYSL3 DBN1 KIF3A GDI1 PREPL KIF1A MAP1LC3A SH3GL1 REEP2 EMD SESTD1 FDPS IRGQ ADD2 INA DCLK1 GABARAPL2 YWHAE TRIM2 AFAP1 STRN4 HMGCS1 PAK2 DCTN2 PRKAR2A PNMA8B TPRG1L MTCL3 DNM3 AP1M1 AGAP3 RTN4 HRAS DCTN1 DCTN3 PPP1R9A PALM TPP2 DYNC1I2 FUS SYT7 ROBO2 ATP1A2 THY1 PICALM WDR37 MLLT11 NRDC GRIA2 ATP6V1E1 RAC3 RGS6 CEP170 SMAP1 PANX1 RUFY3 STX7 ARHGEF7 GATAD2B ERC1 VAT1L MAP1LC3B MAPT PSIP1 FAM177A1 LASP1 SRCIN1 RAB3D ACAT2 STMN1 MAPK8IP3 KIFAP3 CTTN FNBP1L UBE2O ZBTB18 SRGAP1 PLXNA1 JPT1 USP12 AMPD2 TRIM46 MAP2 CADPS MAP1B DPYSL2 UBQLN4 KLC1 PAK1 CREB1 VTI1B PFDN1 KLC2 WDR47 SPTAN1 YWHAZ ADD1 PPP1R9B CAB39 DPYSL5 SRGAP2 CYTH2 GNAQ PLXNA2 STX12 GDAP1L1 UBFD1
